Gene lists read by software from the paper's tables and supplementary files (Rummagene). Names were converted to human gene symbols, whatever the organism studied; row order is not kept.

Genes (684): ABCA6 ABCA9 ABCB9 ABHD15 ACAA1 ACOD1 ACOT2 ACP6 ACRBP ADA ADGB ADGRE1 ADGRG1 ADGRG6 ADNP ADTRP AFF2 AGPAT2 AGRN AHNAK AIM2 AKAP17A ALAS1 ALKBH4 ALOX15 AMBP AMOT ANAPC11 ANAPC7 ANKMY2 AOC2 APLNR APOBEC1 APRT AQP9 ARF4 ARHGAP18 ARHGAP32 ARHGEF28 ARHGEF37 ARL4A ARL4C ARL5C ARL6IP4 ARMCX3 ARMCX5 ARPP21 ASB6 ATAT1 ATF3 ATF4 ATG3 ATP10A ATP11A ATP13A1 ATP1B3 ATP5PF ATP6V1G1 ATRN AZIN2 BAG3 BAX BAZ1A BBX BCAS2 BCL2L11 BICDL1 BICDL2 BNIP2 BRD8 BST1 BTBD10 BTG1 BTG2 C1orf21 C4A C5 C6orf62 C7orf57 CACNA2D2 CACNB2 CADM3 CAPN10 CARD9 CAV1 CCAR2 CCDC57 CCL2 CCM2L CCNL1 CCP110 CCR3 CCRL2 CD200R1 CD300E CD300LF CD300LG CD38 CD46 CD55 CD69 CD81 CD93 CDH1 CDH23 CDKL3 CEACAM16 CENPH CEP104 CEP63 CERK CERS3 CES1 CES2 CFAP141 CFAP251 CGNL1 CHCHD2 CHD9 CHID1 CHML CHMP2B CHRM3 CHST11 CHSY1 CHUK CIB2 CLCNKA CLDN12 CLDND1 CLEC14A CLEC1B CLEC4E CLIP2 CLK1 CLN8 CMAS CNBD2 CNGA4 CNNM2 COL11A2 COLGALT1 COPS8 COX14 CPLX2 CPNE1 CREB3L2 CRISPLD2 CRYBG1 CSAD CSF1 CSF2RB CSRNP1 CSTF2T CTSV CXCL1 CXCR1 CYB561 CYB5D1 CYP11A1 CYP27A1 DACT1 DDIT3 DDX23 DDX5 DECR2 DERL1 DERL2 DIP2A DIP2C DISC1 DLGAP4 DLL4 DNAH17 DNAI4 DNAJA1 DNAJB1 DNAJB4 DNAJB9 DNHD1 DNTT DOCK4 DPP9 DQX1 DRC7 DRP2 DSCAM DTX4 DUSP1 DUSP10 DUSP2 DUSP22 DUSP5 DUSP6 E2F2 EAF1 ECE1 EGR1 EGR2 EHD4 EI24 EID2B EIF4A2 ELF1 ELOVL3 ENPEP EPB41L4B EPSTI1 ERLN ERN1 ESR1 ETS2 EVI2A EXD1 EXT1 F13A1 FAH FAIM2 FAM13B FAM174B FAM20C FAM227A FBLN2 FBXO36 FCER1A FCGR3A FGGY FKBP5 FLNB FLT3 FN1 FOS FOSB FOSL1 FPR3 FRMD7 FTH1 FUT8 FXYD5 FZD5 GABARAPL1 GABBR1 GALNT3 GARS1 GATA2 GCNT1 GET4 GFI1 GFOD2 GFRA1 GFRA2 GGT5 GK5 GLA GMEB2 GNB4 GNPDA2 GPR137 GPR137B GPR84 GPRASP1 GRAMD2A GRAP GRM1 GSDMC HAAO HAGHL HAL HCAR2 HCCS HEATR6 HERPUD1 HEXIM1 HIF1A HIP1 HNRNPDL HOPX HSD17B2 HSPA5 HSPBAP1 HYPK IAH1 ICE1 ICMT IER3 IFIT3 IFITM10 IFRD1 IFT70B IGFBP5 IKBIP IKBKB IL15RA IL18R1 IL18RAP IL1B IL1R2 IL20RB IL31RA IL33R IL6ST IMPACT IMPG2 ING2 INSIG2 IP6K2 IP6K3 IRF7 IRF8 ITM2C IVNS1ABP JMJD6 JUN KANK3 KANSL1L KCNH6 KCNJ10 KCTD17 KIAA0753 KISS1R KLF11 KLF6 KRI1 KRT83 LAMA5 LAMB2 LANCL1 LARGE1 LARP1B LBP LCT LETM2 LETMD1 LGR4 LHFPL2 LIFR LIG3 LILRA4 LIMK1 LIMK2 LMBRD1 LMLN LMO1 LMTK1 LPCAT4 LPIN2 LRG1 LRMDA LRRC46 LSR LTB LYPD6B LYSET MAFF MAFK MANBA MAP2K5 MAP3K1 MAP6 MAP7 MAPK7 MARVELD1 MCAM MCL1 MCPH1 MEIS1 METAP1D MGAT4A MIPOL1 MMP2 MMP25 MPEG1 MRTFB MS4A2 MS4A4A MS4A6A MS4A7 MSS51 MUC2 MX1 MYBPC3 MYCL MYL4 MZF1 NABP1 NAIP NCBP1 NCLN NDUFA1 NDUFA2 NDUFB7 NDUFS6 NDUFS7 NECAP1 NECTIN4 NEK6 NEURL1B NFIL3 NFKBID NFKBIZ NICOL1 NLRP3 NLRX1 NNT NOD1 NPHP3 NR4A2 NR4A3 NRP1 NUMBL NYNRIN OASL OSGIN2 OSM P2RX4 PADI2 PADI3 PAFAH2 PALLD PAN2 PAQR3 PARP8 PCMTD1 PCSK7 PCYT2 PDCL3 PDE4B PDE7B PDLIM2 PER1 PFN1 PHF11 PHKA1 PHLDA3 PILRB PIM3 PIWIL2 PLCB1 PLCB4 PLD4 PLEKHN1 PLEKHO1 PLEKHS1 PLGRKT PLK2 PLK3 PLSCR1 PMAIP1 PNRC1 POLR3GL POP5 PPCDC PPFIA4 PPP1CC PPP1R15A PPP1R16A PREX2 PRG2 PRG3 PRKCG PRNP PROM1 PRPF3 PRPF8 PRR7 PRSS16 PSAP PSMD9 PSMF1 PSPC1 PTGER4 PTGES2 PTGS1 PTGS2 PTPRS PYGM PYHIN1 RABEP2 RAD9B RAF1 RAP1GAP RAP1GDS1 RAPGEF5 RARG RARRES2 RASA2 RASSF4 RBM3 RBM39 RBM42 RCOR3 RD3 RDH16 RECK REPS2 RFX2 RGS1 RGS12 RGS14 RGS2 RIMOC1 RIOK3 RNASE2 RNASE3 RND3 RNF121 RNF128 RNF150 RNF152 RNF170 RNF185 RNF220 RNF43 RSRC1 RTL5 RUFY4 RUNX2 SACK1F SAR1B SBF2 SCAND1 SCIN SCN4B SCPEP1 SCRG1 SELE SELENOO SELENOP SEM1 SEMA6B SEPTIN6 SERPINB1 SERPINB2 SERTAD1 SERTAD2 SF3B3 SH2D4B SH3D19 SH3TC1 SIAH2 SIGLEC7 SIK1 SKIL SLC11A1 SLC16A3 SLC18A2 SLC25A2 SLC25A3 SLC25A47 SLC28A2 SLC29A3 SLC2A9 SLC37A2 SLC67A2 SLC7A11 SLC9A9 SLFN13 SLFN5 SMOX SMPD2 SMPDL3B SMU1 SNRNP200 SNTB1 SNX11 SNX29 SNX30 SNX4 SORD SOX4 SPATA13 SPPL2B SPTY2D1 SRGAP3 SRGN SS18L1 SSBP2 ST6GALNAC6 ST8SIA4 STAP2 STARD9 STK16 STRADB STRN4 STUB1 STX16 STX3 STXBP4 SUCO SVEP1 SYCP2 SYNGR1 TAF13 TAF2 TAF7 TBC1D4 TBC1D5 TCF4 TEC TENT5A TESMIN TET1 TEX2 TFDP2 TG TGIF1 TGIF2 TGOLN2 THAP6 THBD THBS1 THBS4 TICAM2 TIPARP TLR2 TLR4 TLR7 TMC3 TMCC3 TMED5 TMEFF1 TMEM106C TMEM161B TMEM208 TMEM268 TMEM273 TMEM81 TNFAIP3 TNFSF13 TNFSF8 TNNT3 TOP1 TPPP3 TRA2B TRAK2 TRAPPC14 TREM1 TRIB1 TRIM45 TSHR TSPAN13 TTLL5 TUBGCP3 TUBGCP4 UAP1L1 UBQLN2 UBXN11 UGT8 UNC119B UPB1 UPRT UTP14A UTRN VANGL2 VMA22 VMP1 VPREB1 VPS13C VPS16 VPS53 VRK2 WDCP WDR45B WDR73 WRAP73 WWOX XKR8 YPEL2 ZBTB21 ZC3H12A ZC3H6 ZC3HAV1 ZCCHC24 ZEB2 ZFAND2A ZFAND5 ZFP36 ZMAT3 ZNF106 ZNF512B ZNF608 ZNF622 ZNF704 ZW10
Column: ncomms14060-s13.xlsx-Veh_WT_vs_Sud_WT-Unnamed_16
Caption: Supplementary Data 12Genes differentially expressed between vehicle-treated and drug-treated wildtype U2AF1- and mutant U2AF1-expressing bone marrow cells (FDR<10%) in vivo

Genes (680): ABCA6 ABCA9 ABCB9 ABHD15 ACAA1 ACOD1 ACOT2 ACP6 ACRBP ADA ADGB ADGRE1 ADGRG1 ADGRG6 ADNP ADTRP AFF2 AGPAT2 AGRN AHNAK AIM2 AKAP17A ALAS1 ALKBH4 ALOX15 AMBP AMOT ANAPC11 ANAPC7 ANKMY2 AOC2 APLNR APOBEC1 APRT AQP9 ARF4 ARHGAP18 ARHGAP32 ARHGEF37 ARL4A ARL4C ARL5C ARL6IP4 ARMCX3 ARMCX5 ARPP21 ASAH2B ASB6 ATAT1 ATF3 ATF4 ATG3 ATP10A ATP11A ATP13A1 ATP1B3 ATP5PF ATP6V1G1 ATRN BAG3 BAX BAZ1A BBX BCAS2 BCL2L11 BICDL1 BICDL2 BNIP2 BRD8 BST1 BTBD10 BTG1 BTG2 C1orf21 C4A C5 C6orf62 C7orf57 CACNA2D2 CACNB2 CADM3 CAPN10 CARD9 CAV1 CCAR2 CCDC57 CCL2 CCL3 CCL4 CCM2L CCNL1 CCP110 CCR3 CCRL2 CD200R1 CD300E CD300LF CD300LG CD38 CD46 CD55 CD69 CD81 CD93 CDH1 CDH23 CDKL3 CEACAM16 CENPH CEP104 CEP63 CERK CERS3 CES1 CES2 CFAP141 CFAP251 CGNL1 CHCHD2 CHD9 CHID1 CHML CHMP2B CHRM3 CHST11 CHSY1 CHUK CIB2 CLCNKA CLDN12 CLDND1 CLEC14A CLEC1B CLEC4E CLIP2 CLK1 CLN8 CMAS CNBD2 CNGA4 CNNM2 COL11A2 COLGALT1 COPS8 COX14 CPLX2 CPNE1 CREB3L2 CRISPLD2 CSAD CSF1 CSF2RB CSRNP1 CSTF2T CTSV CXCL1 CXCR1 CYB561 CYB5D1 CYP11A1 CYP27A1 DACT1 DDIT3 DDX23 DDX5 DECR2 DERL1 DERL2 DIP2A DIP2C DISC1 DLGAP4 DLL4 DNAH17 DNAI4 DNAJA1 DNAJB1 DNAJB4 DNAJB9 DNHD1 DNTT DOCK4 DPP9 DQX1 DRC7 DRP2 DSCAM DTX4 DUSP1 DUSP10 DUSP2 DUSP22 DUSP5 DUSP6 E2F2 EAF1 ECE1 EGR1 EGR2 EHD4 EI24 EID2B EIF4A2 ELF1 ELOVL3 ENPEP EPB41L4B EPSTI1 ERLN ERN1 ESR1 ETS2 EVI2A EXD1 EXT1 F13A1 FAH FAIM2 FAM13B FAM174B FAM20C FBLN2 FBXO36 FCER1A FCGR3A FGGY FKBP5 FLNB FLT3 FN1 FOS FOSB FOSL1 FPR3 FRMD7 FTH1 FUT8 FXYD5 FZD5 GABARAPL1 GABBR1 GALNT3 GATA2 GCNT1 GET4 GFI1 GFOD2 GFRA1 GFRA2 GGT5 GK5 GLA GMEB2 GNB4 GNPDA2 GPR137 GPR137B GPR84 GPRASP1 GRAMD2A GRAP GRM1 GSDMC HAAO HAGHL HAL HCAR2 HCCS HEATR6 HERPUD1 HEXIM1 HIF1A HIP1 HNRNPDL HOPX HSD17B2 HSPA5 HSPBAP1 HYPK IAH1 ICE1 ICMT IER3 IFIT3 IFITM10 IFRD1 IGFBP5 IKBIP IKBKB IL15RA IL18R1 IL18RAP IL1B IL1R2 IL20RB IL31RA IL33R IL6ST IMPACT IMPG2 ING2 INSIG2 IP6K2 IP6K3 IRF7 IRF8 ITM2C IVNS1ABP JMJD6 JUN KANK3 KANSL1L KCNH6 KCNJ10 KCTD17 KIAA0753 KISS1R KLF11 KLF6 KRI1 KRT83 LAMA5 LAMB2 LANCL1 LARGE1 LARP1B LBP LCT LENG9 LETM2 LETMD1 LGR4 LHFPL2 LIFR LIG3 LILRA4 LIMK1 LIMK2 LMBRD1 LMLN LMO1 LMTK1 LPCAT4 LPIN2 LRG1 LRMDA LRRC46 LSR LTB LYPD6B LYSET MAFF MAFK MANBA MAP2K5 MAP3K1 MAP6 MAP7 MAPK7 MARVELD1 MCAM MCL1 MCPH1 MEIS1 METAP1D MGAT4A MIPOL1 MMP2 MMP25 MPEG1 MRTFB MS4A2 MS4A4A MS4A6A MS4A7 MSS51 MUC2 MX1 MYBPC3 MYCL MYL4 MZF1 NABP1 NAIP NCBP1 NCLN NDUFA1 NDUFA2 NDUFB7 NDUFS6 NDUFS7 NECAP1 NECTIN4 NEK6 NEURL1B NFIL3 NFKBID NFKBIZ NICOL1 NLRP3 NLRX1 NNT NOD1 NPHP3 NR4A2 NR4A3 NRP1 NUMBL NYNRIN OASL OSGIN2 OSM P2RX4 PADI2 PADI3 PAFAH2 PALLD PAN2 PAQR3 PARP8 PCMTD1 PCSK7 PCYT2 PDCL3 PDE4B PDE7B PDLIM2 PER1 PFN1 PHF11 PHKA1 PHLDA3 PILRB PIM3 PIWIL2 PLCB1 PLCB4 PLD4 PLEKHN1 PLEKHO1 PLEKHS1 PLGRKT PLK2 PLK3 PLSCR1 PMAIP1 PNRC1 POLR3GL POP5 PPCDC PPFIA4 PPP1CC PPP1R15A PPP1R16A PREX2 PRG2 PRG3 PRKCG PRNP PROM1 PRPF3 PRPF8 PRR7 PRSS16 PSAP PSMD9 PSMF1 PSPC1 PTGER4 PTGES2 PTGS1 PTGS2 PTPRS PYGM PYHIN1 RABEP2 RAD9B RAF1 RAP1GAP RAP1GDS1 RAPGEF5 RARG RARRES2 RASA2 RASSF4 RBM3 RBM39 RBM42 RCOR3 RD3 RDH16 RECK REPS2 RFX2 RGS1 RGS12 RGS14 RGS2 RIMOC1 RIOK3 RNASE2 RNASE3 RND3 RNF121 RNF128 RNF150 RNF152 RNF170 RNF185 RNF220 RNF43 RSRC1 RTL5 RUFY4 RUNX2 SACK1F SAR1B SBF2 SCAND1 SCIN SCN4B SCPEP1 SCRG1 SELE SELENOP SEMA6B SERPINB1 SERPINB2 SERTAD1 SERTAD2 SF3B3 SH2D4B SH3D19 SH3TC1 SIAH2 SIGLEC7 SIK1 SKIL SLC11A1 SLC16A3 SLC18A2 SLC25A2 SLC25A3 SLC25A47 SLC28A2 SLC29A3 SLC2A9 SLC37A2 SLC67A2 SLC7A11 SLC9A9 SLFN13 SLFN5 SMOX SMPD2 SMPDL3B SMU1 SNRNP200 SNTB1 SNX11 SNX29 SNX30 SNX4 SORD SOX4 SPATA13 SPPL2B SPTY2D1 SRGAP3 SRGN SS18L1 SSBP2 ST6GALNAC6 ST8SIA4 STAP2 STARD9 STK16 STRADB STRN4 STUB1 STX16 STX3 STXBP4 SUCO SVEP1 SYCP2 SYNGR1 TAF13 TAF15 TAF2 TAF7 TBC1D4 TBC1D5 TCF4 TEC TENT5A TESMIN TET1 TEX2 TFDP2 TG TGIF1 TGIF2 TGOLN2 THAP6 THBD THBS1 THBS4 TICAM2 TIPARP TLR2 TLR4 TLR7 TMC3 TMCC3 TMED5 TMEFF1 TMEM106C TMEM161B TMEM208 TMEM268 TMEM273 TMEM81 TNFAIP3 TNFSF13 TNFSF8 TNNT3 TOP1 TPPP3 TRA2B TRAK2 TRAPPC14 TREM1 TRIB1 TRIM45 TSHR TSPAN13 TTLL5 TUBGCP3 TUBGCP4 UAP1L1 UBQLN2 UBXN11 UGT8 UNC119B UPB1 UPRT UTP14A UTRN VANGL2 VMA22 VMP1 VPREB1 VPS13C VPS16 VPS53 VRK2 WDCP WDR45B WDR73 WRAP73 WWOX XKR8 YPEL2 ZBTB21 ZC3H12A ZC3H6 ZC3HAV1 ZCCHC24 ZEB2 ZFAND2A ZFAND5 ZFP36 ZMAT3 ZNF106 ZNF512B ZNF608 ZNF622 ZNF704 ZW10
Column: ncomms14060-s13.xlsx-Veh_WT_vs_Sud_WT-Unnamed_17
Caption: Supplementary Data 12Genes differentially expressed between vehicle-treated and drug-treated wildtype U2AF1- and mutant U2AF1-expressing bone marrow cells (FDR<10%) in vivo

Genes (1935): AARS1 ABCA3 ABCA6 ABCB4 ABCB7 ABCB9 ABCC3 ABCF2 ABHD11 ABHD15 ABI3 ACAA1 ACAD8 ACAD9 ACADM ACBD3 ACER2 ACER3 ACO2 ACOT1 ACOT2 ACRBP ACSBG1 ACSS1 ACTA2 ACTN4 ACVR1 ADAM11 ADAM15 ADAM9 ADAP1 ADAR ADCY3 ADCY6 ADCY9 ADGB ADGRG1 ADGRG6 ADGRL4 ADISSP ADORA2B ADPRH ADTRP AFF2 AFF3 AGA AGAP3 AGRN AHCYL2 AHR AIM2 AIPL1 AK3 AKAP7 AKAP8L ALDH6A1 ALDH9A1 ALDOC ALG3 ALG5 ALOX15 ALPK1 ALS2 AMBP AMBRA1 AMER2 AMIGO2 ANAPC11 ANAPC2 ANGEL2 ANGPT1 ANKRD33B ANKRD40 ANKRD52 ANKS3 ANO6 ANTKMT ANXA7 AOC2 AOC3 AP1S1 AP2A1 AP2A2 AP2M1 APBA1 APBB3 APLP2 APOL1 APOLD1 APP APRT AQP9 AQR ARAP2 ARB2A ARF6 ARFIP2 ARGLU1 ARHGAP17 ARHGAP18 ARHGAP22 ARHGAP26 ARHGAP31 ARHGAP32 ARHGAP33 ARHGDIA ARHGEF10L ARHGEF3 ARHGEF37 ARHGEF7 ARHGEF9 ARID1A ARID4A ARID4B ARL1 ARL4D ARL5A ARL6IP4 ARMCX1 ARPC4-TTLL3 ARPP21 ARRDC3 ARSK ASAP1 ASCC3 ASPH ATF1 ATF6B ATG16L2 ATG3 ATOSA ATP11A ATP11B ATP13A1 ATP1A1 ATP2A2 ATP5F1B ATP5F1D ATP5MC3 ATP5MK ATP5PB ATP5PF ATP6V0C ATP6V0D2 ATP6V1A ATP6V1B2 ATP7B ATP8A2 ATRN ATXN2L ATXN7 AURKA B2M B3GALT6 B3GNT5 B4GALT6 BAG6 BAIAP3 BAK1 BAMBI BANF1 BANP BATF2 BAX BBX BCAS1 BCAS3 BCL3 BEX4 BICD1 BICD2 BICRA BIRC2 BIRC5 BLMH BLTP2 BLVRB BMF BNIP3 BOLA2B BORCS6 BPHL BRK1 BRPF1 BST1 BTBD10 BTG1 BTG2 BUB1 BUB1B C19orf47 C1GALT1C1 C1QBP C1QTNF12 C1QTNF6 C1R C1orf115 C1orf116 C21orf91 C22orf39 C2CD2L C2CD3 C3orf70 C4A C4orf33 C5 C5AR1 C5AR2 C5orf63 C6orf62 CA1 CA13 CA2 CA5B CACFD1 CADPS2 CALML4 CAMKK1 CAMSAP2 CAMTA2 CAND2 CAPN10 CAPN2 CAPN7 CAPRIN2 CAPZA2 CARD9 CARF CARM1 CASP3 CASP6 CAV1 CAVIN1 CAVIN2 CBFA2T3 CBR3 CCAR2 CCDC117 CCDC126 CCDC14 CCDC170 CCDC171 CCDC191 CCDC28A CCDC86 CCDC91 CCDC97 CCL27 CCM2 CCM2L CCNA2 CCNB1 CCND3 CCNJL CCNK CCR2 CCT8 CCZ1B CD14 CD1D CD226 CD244 CD27 CD274 CD300E CD300LD CD300LF CD34 CD38 CD3D CD3G CD46 CD47 CD7 CD72 CD80 CD84 CD8A CD96 CDC14B CDC25B CDC34 CDC37 CDC42BPA CDC42BPB CDC7 CDCA7 CDH23 CDK10 CDK13 CDK17 CDK19 CDK2AP2 CDK5R1 CDK9 CDKL3 CDKN1A CDKN1C CDKN2AIP CECR2 CENPA CENPB CENPH CENPV CEP104 CEP20 CEP57L1 CEP63 CEP97 CERS4 CES2 CFAP141 CFAP251 CFH CHD6 CHD9 CHERP CHIT1 CHLSN CHM CHMP2B CHRM1 CHRM3 CHRNB1 CHST11 CHSY1 CHUK CIAO2A CIC CIP2A CIRBP CIT CITED2 CLCC1 CLCN7 CLEC16A CLEC1B CLEC4A CLEC9A CLIC5 CLIP2 CLK1 CLK4 CLN8 CLOCK CLTA CLTB CMAS CMIP CMPK2 CMTR1 CNDP2 CNGB1 CNOT7 CNR2 CNRIP1 COG5 COL11A2 COL6A6 COMT COPB1 COPS6 COQ9 CORO1C CORO2A COX5B COX7C CPED1 CPLX2 CPNE1 CPSF1 CPSF4 CRACD CRBN CREBL2 CREBRF CREG1 CRISPLD2 CRLF2 CRTAC1 CRTC2 CRTC3 CS CSAD CSF1 CSF1R CSF2RB CSGALNACT1 CSNK1E CSNK2A2 CTDNEP1 CTDP1 CTNNBIP1 CTNND1 CTSA CTSB CTSC CTSE CTSO CTSW CTSZ CTTN CTTNBP2NL CUL7 CWC27 CXCR4 CXXC5 CYB561 CYB561A3 CYB5D2 CYB5R3 CYC1 CYP2D6 CYP2J2 CYP39A1 CYSLTR1 CYSLTR2 DACT1 DAD1 DAPK2 DAPP1 DARS1 DAZAP1 DBI DCAF5 DCLRE1B DDHD1 DDHD2 DDI2 DDIT3 DDOST DDX19A DDX23 DDX39A DDX41 DDX46 DDX47 DDX5 DDX60 DECR1 DECR2 DENND1A DENND2A DERL1 DERL2 DET1 DGUOK DHRS3 DHX8 DHX9 DIP2A DIP2C DIS3L DLD DMC1 DMKN DMPK DMWD DNA2 DNAAF3 DNAH17 DNAI4 DNAJB1 DNAJB11 DNAJB4 DNAJB5 DNAJC10 DNTT DOCK2 DOCK4 DOHH DPAGT1 DPCD DPEP2 DPP7 DPP9 DPYSL2 DQX1 DR1 DRAM2 DRC7 DRG2 DRP2 DSE DST DTD1 DTX3 DUSP11 DUSP22 DUSP3 DUSP5 DVL3 DYNC2I1 DYNLT5 E2F4 EBNA1BP2 ECE2 ECM1 EDNRA EDNRB EEF2K EEIG1 EFR3A EFTUD2 EGLN1 EGR1 EGR2 EHHADH EI24 EIF2AK2 EIF2B2 EIF2B5 EIF3B EIF3CL EIF3L EIF4A1 EIF4A2 EIF4G1 EIF4G2 EIF4G3 EIF5 EIF5A EIF6 ELAC1 ELAC2 ELAVL1 ELF1 ELMOD2 ELOB ELOVL1 ELP5 EMC1 EMILIN2 ENDOU ENO1 ENTPD1 ENTPD7 ENTREP3 EOMES EP400 EPB41L4B EPN1 EPOR EPS8 EPSTI1 ERC2 ERLIN1 ERMARD ESPL1 ESR1 ESYT1 ETFRF1 ETS1 ETV5 EVPL EXT1 EXTL3 EYA1 F10 F11R F2R F7 FABP7 FADS2 FADS6 FAHD2A FAIM2 FAM110B FAM117A FAM120A FAM151B FAM20A FAM20C FAM219A FAM91A1 FASTKD4 FBF1 FBLN2 FBP1 FBRSL1 FBXL2 FBXL20 FBXO10 FBXO36 FCN2 FCSK FFAR2 FGD1 FGD6 FGL2 FHIP2B FHL1 FKBP7 FKBP9 FLCN FLOT2 FLT3 FMN1 FMNL2 FN3K FNBP1 FNDC1 FNDC3B FOXM1 FOXO4 FOXRED2 FPR3 FRAT1 FRMPD4 FRRS1 FUNDC2 FUS FUT7 FZD4 FZD6 FZD7 G0S2 G6PD GAB2 GABARAPL1 GABBR1 GAD1 GADD45A GADD45B GALNT6 GALNT9 GANC GARIN3 GARS1 GATA1 GATAD2A GATM GBP4 GBP6 GCH1 GCNT1 GDA GEM GFI1B GFM1 GFOD1 GGACT GGT5 GIMAP1 GIMAP4 GIMAP7 GIMAP8 GIPC1 GK GLCCI1 GLE1 GLIPR1 GMDS GMEB2 GMPR2 GNAZ GNB1 GNB4 GNG11 GNGT2 GOSR1 GP5 GP6 GPAT4 GPATCH2L GPC2 GPKOW GPLD1 GPNMB GPR137B GPR146 GPR157 GPR171 GPR19 GPR35 GPR84 GPR85 GPRASP1 GPRC5B GPSM1 GPSM2 GPX1 GRAMD1C GRAP GRM1 GRPEL1 GSDMC GSTM2 GSTM3 GSTZ1 GTF2H3 GTPBP1 GTSE1 GUCY2C GUSB H1-1 H1-2 H1-5 H2BC4 HACD4 HACL1 HAL HAX1 HCAR2 HCFC1 HCST HDAC6 HDC HEG1 HELZ2 HEMGN HEMK1 HERC1 HERC3 HERPUD1 HFE HGF HIBCH HID1 HIP1 HIP1R HIPK3 HM13 HMGN5 HNRNPC HNRNPL HNRNPM HNRNPUL2 HOMER1 HOPX HPGD HROB HSD17B12 HSD17B4 HSD17B8 HSH2D HSP90B1 HSPA12A HSPA13 HSPA14 HTT HUNK HYOU1 IARS1 IBSP ICE1 ID1 IDH3A IDS IER2 IER3 IER5 IFI30 IFI44 IFIH1 IFIT1B IFIT2 IFIT3 IFNGR1 IGSF8 IKBIP IKZF2 IL12A IL13RA1 IL15 IL17RB IL1B IL1R2 IL1RAP IL20RB IL2RB IL4R IL5RA IL6R IMMT IMPG2 INF2 ING1 INO80E INTS5 INTS6 IP6K2 IPO13 IPO9 IQCE IRAG1 IREB2 IRF1 IRF2BP2 IRF2BPL IRF7 IRF9 IRGM ISG20 ISLR ITGA2B ITGA5 ITGA6 ITGA8 ITGAD ITGAE ITGAV ITGAX ITPRID2 ITPRIP IVNS1ABP IZUMO4 JADE2 JAK3 JAKMIP1 JAML JCHAIN JOSD1 JUNB JUND KANSL1L KATNAL1 KCNAB2 KCNJ10 KCNJ5 KCNK13 KCNK5 KCNK6 KCTD11 KCTD17 KCTD18 KDM6A KEL KHSRP KIAA0930 KIAA1958 KIF20A KIFC3 KIT KLC1 KLF1 KLF13 KLF2 KLF3 KLF9 KLHDC3 KLHDC8B KLHL17 KLHL25 KLHL4 KLHL42 KLK3 KLRD1 KPNA6 KPNB1 KRCC1 KRT83 KRT86 KRTCAP2 KTN1 L1CAM L3MBTL1 LAG3 LAMB2 LAMC1 LAMP1 LAMP2 LANCL1 LARP1 LARP1B LATS2 LAX1 LBH LCK LCT LDHA LETM2 LGALS3BP LGALS8 LIFR LILRA5 LIMD2 LIPN LMBRD2 LMF2 LMLN LMO2 LONP1 LPAR2 LPCAT4 LPL LPXN LRBA LRFN1 LRG1 LRIG3 LRMDA LRP1 LRP10 LRP12 LRP6 LRPAP1 LRRC1 LRRC58 LRRC59 LRRC8B LRRN3 LRRN4 LSM10 LSM2 LSR LTN1 LXN LY6D LY75 LYPD6B LYRM9 LYSMD4 LYST LZTS2 M6PR MAFK MAG MAK MAMDC2 MANBA MANEA MAP2K6 MAP3K15 MAP3K5 MAP3K7 MAP4K1 MAP7 MAP7D1 MAPK1IP1L MAPK6 MARS1 MARVELD1 MAST2 MAST4 MATCAP2 MATR3 MBLAC2 MBOAT1 MBOAT2 MBP MBTD1 MC5R MCAM MCF2L MCOLN2 MCUB ME2 MECOM MED1 MED15 MED22 MED25 MED7 MEF2A MEIS1 MELK MEPCE MEST METTL26 METTL27 MEX3A MEX3B MFGE8 MFN1 MFSD1 MFSD2B MFSD6L MGAT4A MGAT4B MGME1 MICU3 MIER3 MIF4GD MINDY3 MIPOL1 MMADHC MME MMGT1 MMP19 MMP25 MMRN1 MNS1 MORF4L1 MPZL1 MPZL3 MR1 MRNIP MRPL18 MRPL20 MRPL4 MRPL51 MRPL54 MRPS18A MRS2 MS4A6A MS4A8 MSI2 MSN MSS51 MT1A MTCH2 MTERF1 MTF2 MTFR1 MTFR2 MTHFD2 MTHFS MTMR9 MTO1 MTRFR MTSS1 MUC13 MUTYH MX1 MXD4 MYB MYBPC3 MYCN MYCT1 MYD88 MYDGF MYLIP MYLK MYO1A MYO1B MYO1G MYO6 MYO7A MYOF MYOM1 MZB1 MZF1 N4BP3 NAA15 NAA16 NAAA NAB2 NABP1 NAGPA NAP1L4 NAPSA NARS1 NAT8 NAV2 NCBP1 NCKAP1 NCKIPSD NCLN NCOA5 NCOR2 NCR1 NDFIP2 NDUFA2 NDUFB10 NDUFB5 NDUFS6 NEB NECTIN1 NECTIN4 NEDD4 NEDD8 NEK2 NEK3 NEK8 NEMP2 NFIC NFKBIA NFKBIE NGLY1 NHERF4 NIBAN2 NICOL1 NID2 NIPAL3 NLRP12 NLRP3 NME1 NNT NOP53 NOP9 NOS2 NOSTRIN NPHP3 NPLOC4 NR3C2 NR4A3 NRG1 NRGN NRP1 NRP2 NSF NSUN4 NT5DC1 NT5DC2 NT5DC3 NTAQ1 NTNG2 NUAK2 NUBP1 NUDC NUDT12 NUDT16 NUP155 NUP160 NUP214 NUPR1 OAS1 OAS2 OAS3 OASL OCEL1 OFD1 OGDH OGT OLFM1 OLFML3 OMG OPN3 ORM1 OSBPL1A OSBPL5 OTUD5 OTULINL OVGP1 P2RX1 P2RX7 P2RY1 P2RY12 P2RY14 P2RY6 P4HB PA2G4 PAFAH1B3 PAK1IP1 PALLD PALS1 PAN3 PANK2 PARP11 PARP14 PARP8 PARP9 PATJ PATL1 PAXIP1 PAXX PBX2 PCBP1 PCBP2 PCDHB12 PCDHB13 PCGF3 PCMTD1 PCNX3 PCTP PCYT1A PCYT1B PDAP1 PDCD5 PDCD6IP PDE3B PDE4B PDE5A PDIA3 PDZK1IP1 PEAR1 PELP1 PER1 PERP PF4V1 PFKP PGAP4 PGCKA1 PGGHG PHACTR4 PHAF1 PHETA2 PHF1 PHF11 PHF14 PHF19 PHF2 PHRF1 PI4K2A PIGH PIGQ PIGT PIK3CD PIK3R1 PINK1 PIP4K2A PITHD1 PITPNA PITPNB PITPNC1 PJA2 PKNOX1 PKP4 PLAA PLAAT3 PLBD2 PLCB1 PLCB4 PLCG1 PLD4 PLEKHA3 PLEKHN1 PLEKHS1 PLGRKT PLIN2 PLIN4 PLK1 PLK2 PLSCR3 PLSCR4 PLXNA3 PLXNB2 PMPCA PNRC1 PODXL POFUT2 POGZ POLR1A POLR2C POLR2F POLR3C POLR3GL PON2 POP5 POU2F2 PPA1 PPARD PPBP PPCDC PPHLN1 PPIA PPIH PPP1R10 PPP1R16B PPP1R35 PPP2R2A PPP4C PPRC1 PPT1 PRDM10 PRELID1 PRG2 PRG3 PRIMPOL PRKACB PRKAG2 PRKAR1A PRKAR2A PRKAR2B PRKCA PRKCG PRKX PRNP PROK2 PROS1 PROSER1 PRPF3 PRPF31 PRPF38B PRPF8 PRR11 PRR12 PRR18 PRR7 PRRC1 PRRC2A PRRG4 PRTN3 PSAT1 PSEN2 PSKH1 PSMA3 PSMB2 PSMC1 PSMC2 PSMC3 PSMC4 PSMC5 PSMD1 PSMD11 PSMD2 PSMD3 PSMD6 PSMD9 PSME3 PSME4 PSMF1 PSPC1 PSRC1 PTAFR PTBP1 PTGFRN PTGS2 PTPA PTPN1 PTPN11 PTPN18 PTPRCAP PTS PTTG1IP PXMP2 PYDC1 PYGM PYHIN1 QARS1 QKI QNG1 R3HDM1 R3HDM2 RAB11FIP4 RAB1A RAB24 RAB27B RAB30 RAB33B RAB37 RAB38 RABEP2 RABGAP1L RAD21 RAD51D RAF1 RAG1 RALGPS1 RALY RAN RANBP1 RAPGEF1 RAPH1 RAPSN RARS1 RASA1 RASA2 RASGRP4 RASIP1 RASL11B RASSF1 RASSF4 RAVER1 RBFOX2 RBM39 RBM47 RBM5 RCAN1 RCBTB2 RCN1 RDH14 RDH16 REEP5 RELB REPS2 RFC2 RFX1 RFX2 RGMB RGS12 RGS2 RGS5 RGS9BP RHAG RHCE RHOA RHOB RHOBTB1 RHOBTB2 RIC3 RIGI RILPL1 RILPL2 RIMOC1 RIPK2 RIPK3 RMP64 RNASE2 RNASE3 RNF10 RNF11 RNF114 RNF122 RNF125 RNF128 RNF144B RNF152 RNF167 RNF170 RNF220 RNF24 RNF34 RNH1 RNPEP RNPEPL1 ROM1 RPGRIP1 RPL36 RPN1 RPRD1A RPS27L RPS6KA5 RRAGC RRAGD RRBP1 RSAD2 RSKR RSRC1 RTCA RTN1 RTP4 RWDD3 S100PBP SAFB2 SAMD14 SAMM50 SAR1B SATB2 SAV1 SBDS SBF1 SBF2 SBNO2 SCAI SCAMP3 SCARB1 SCIN SCN4B SCRG1 SDAD1 SDC2 SDC4 SDF2 SEC13 SEC23IP SEC24A SEC24B SEC31A SEC61A1 SECISBP2L SELE SEMA3G SEMA4A SEMA4B SEMA4C SEMA4F SEMA6B SEMA7A SENP3 SEPHS2 SEPTIN1 SEPTIN11 SEPTIN2 SEPTIN6 SERINC1 SERPINA3 SERPINB2 SERPINB8 SERTAD3 SESN1 SESTD1 SF1 SF3A1 SF3A2 SF3B3 SF3B4 SFI1 SFMBT2 SGCE SGSM3 SGTA SH2D1A SH2D3C SH2D4B SH3BGRL2 SH3BP1 SH3TC1 SHF SHFL SHTN1 SIGIRR SIGLEC7 SIGMAR1 SIMC1 SIRPG SIRT3 SIRT5 SIX5 SLA2 SLAIN1 SLAMF7 SLC10A3 SLC11A1 SLC12A7 SLC13A3 SLC14A1 SLC16A10 SLC16A14 SLC16A7 SLC18A2 SLC22A23 SLC22A3 SLC23A2 SLC25A10 SLC25A12 SLC25A13 SLC25A21 SLC25A30 SLC25A33 SLC25A37 SLC25A47 SLC25A5 SLC26A1 SLC26A6 SLC26A8 SLC2A1 SLC31A1 SLC35A1 SLC35A4 SLC35B1 SLC35C1 SLC35E4 SLC35F2 SLC36A1 SLC36A2 SLC38A2 SLC38A5 SLC39A1 SLC39A11 SLC39A13 SLC39A14 SLC39A4 SLC39A9 SLC43A1 SLC44A1 SLC45A3 SLC49A3 SLC4A8 SLC50A1 SLC61A1 SLC66A1 SLC6A12 SLC7A1 SLC7A11 SLC8A1 SLC9A6 SLFN13 SLFN5 SLPI SMAD7 SMAP1 SMDT1 SMG6 SMIM14 SMIM20 SMN2 SMPDL3A SMURF1 SNAPIN SNCAIP SNRK SNRNP200 SNRNP25 SNRPD3 SNTB2 SNX1 SNX15 SNX24 SNX29 SNX7 SOAT1 SOAT2 SON SORD SOX4 SOX6 SP3 SP4 SPAG1 SPART SPATA6 SPEF1 SPHK1 SPHK2 SPICE1 SPINK2 SPN SPNS2 SPNS3 SPO11 SPOPL SPP1 SPPL2A SPRED1 SPRING1 SPSB1 SPTBN5 SPTY2D1 SRL SRPK2 SRRD SRSF9 SSBP2 SSC4D SSH1 SSR1 SSR2 SSTR4 ST3GAL1 ST3GAL6 ST6GALNAC4 STAMBP STAP1 STAP2 STARD10 STARD3NL STARD5 STAT1 STAT4 STING1 STK16 STK17B STK36 STK38L STK39 STOML2 STRAP STRIP2 STRN4 STX12 STX16 STXBP4 SUCO SUDS3 SUPT20H SVEP1 SYCP2 SYDE2 SYMPK SYNGR1 SYT8 SYTL1 SYTL4 TADA2B TAF13 TAF2 TAF7 TAFAZZIN TAGLN2 TAL1 TANGO6 TAOK1 TAP1 TARS3 TBC1D10C TBC1D14 TBC1D31 TBC1D9 TBCC TBKBP1 TBPL1 TBX21 TCEA2 TCEANC TCEANC2 TCOF1 TCP1 TCP11L1 TCTN3 TDRD3 TEC TENT2 TEP1 TET1 TET2 TET3 TEX2 TFDP2 TFIP11 TFR2 TGFB1 TGFBI TGIF2 TGM1 TGM3 THAP6 THBS1 THBS4 THNSL2 THOC5 TIAM1 TIMM17A TK2 TLCD1 TLE6 TLN2 TLR1 TLR4 TLR7 TM4SF1 TM9SF2 TMC3 TMCC1 TMCO6 TMED3 TMEM106A TMEM106C TMEM109 TMEM126B TMEM131 TMEM140 TMEM163 TMEM167A TMEM175 TMEM176B TMEM177 TMEM184C TMEM214 TMEM229B TMEM256 TMEM268 TMEM38A TMEM41B TMEM42 TMEM51 TMEM71 TMEM81 TMEM82 TMEM9 TMTC3 TNF TNFAIP1 TNFAIP3 TNFRSF10D TNFRSF11A TNFRSF9 TNFSF10 TNFSF14 TNIK TNNT3 TNPO1 TNXB TOB2 TOR1AIP2 TOR2A TOX TP53BP1 TP53I13 TPD52 TPK1 TRAK2 TRAM2 TRAPPC1 TRAPPC12 TRAPPC5 TRAPPC6A TREM2 TRERF1 TRIB2 TRIM21 TRIM3 TRIM33 TRIM5 TRIM6-TRIM34 TRIM68 TRIO TRMT2B TRPC6 TRPM2 TSC22D1 TSHR TSLIG3A TSLIG3B TSPAN13 TSPAN14 TSPAN31 TSPAN32 TSPO TSPYL1 TTC39C TUBA1A TUBB1 TUBB2B TUBB6 TUBGCP3 TUBGCP4 TUSC3 TUT4 TVP23B TWF1 TWSG1 TXK TXLNA TXN2 TXNL4A TXNRD3 TYK2 TYW3 UBA2 UBA5 UBA7 UBAP2 UBASH3B UBE2J2 UBE2K UBE2L3 UBLCP1 UBQLN1 UBXN11 UCHL5 UCP2 UFM1 UGT8 UNC119B UNC13D UNC93B1 UPF3A UPF3B UQCC5 UQCRC1 UROS USE1 USO1 USP12 USP53 USPL1 UTP14A UTRN VAC14 VAMP4 VCAN VCP VEZF1 VIM VMA22 VPREB3 VPS13C VPS18 VPS26A VPS35 VPS53 VSIG10 VWF WASHC5 WBP11 WDFY3 WDR13 WDR24 WDR26 WDR6 WDR62 WDR70 WDR77 WIPI2 WIZ WRN XAF1 XCL1 XPC XPO4 XRCC5 XRN1 XYLB YARS1 YPEL1 YPEL3 YTHDC1 YTHDC2 YTHDF1 YWHAE YWHAZ ZBP1 ZBTB1 ZBTB20 ZBTB24 ZBTB26 ZBTB34 ZBTB7A ZC3H12C ZC3H12D ZC3H3 ZC3H4 ZC3H8 ZCCHC24 ZDHHC12 ZDHHC20 ZDHHC5 ZDHHC9 ZFHX3 ZFP36L1 ZFPM1 ZGPAT ZMAT1 ZMAT3 ZMIZ1 ZMYM3 ZMYM6 ZNF174 ZNF182 ZNF189 ZNF213 ZNF235 ZNF274 ZNF354C ZNF358 ZNF384 ZNF385A ZNF394 ZNF398 ZNF507 ZNF541 ZNF605 ZNF608 ZNF628 ZNF638 ZNF692 ZNF703 ZNF704 ZNF710 ZNF717 ZNF740 ZNF746 ZNF787 ZNF831 ZNRF1 ZRANB3 ZRSR2 ZSCAN2 ZSWIM8 ZW10 ZXDC ZYX ZZZ3
Column: ncomms14060-s13.xlsx-Veh_MUT_vs_Sud_MUT-Unnamed_16
Caption: Supplementary Data 12Genes differentially expressed between vehicle-treated and drug-treated wildtype U2AF1- and mutant U2AF1-expressing bone marrow cells (FDR<10%) in vivo

Paper: PMC5227701 (part 1 of 3)
